Paper: PMC5802651
Gene lists read by software from the paper's tables and supplementary files (Rummagene). Names were converted to human gene symbols, whatever the organism studied; row order is not kept.

Column: 41408_2017_27_MOESM1_ESM.docx-1-Variable
Caption: (TCGA) database (https://cancergenome.nih.gov/) were included in our study. Median age of the patients was 5**1**  Supplementary table 1
Genes (12): IDH1, WT1, IDH2, KIT, DNMT3A, EZH2, TET2, RUNX1, ASXL1, STAG2, U2AF1, TP53
